Paper: PMC12245788
Source: Rummagene, which extracts columns of genes from supplementary tables. Genes are given as human symbols even where the study used another organism, and not in the table's order.

Column: DataSheet1.pdf-3-CARM1
Genes (5): PYGL, EED, SMYD2, PRMT5, PARP1

Column: DataSheet1.pdf-5-MMP13
Genes (6): CFD, F10, PLG, MMP9, MMP8, F7

Column: DataSheet1.pdf-7-PSMC6
Genes (5): IMPA2, MAOB, LYPLA1, IDH2, ESR1

Column: DataSheet1.pdf-9-PPIA
Genes (5): B2M, CNR1, SDSL, FSCN1, CDH1
